Paper: PMC6965161
Source: Rummagene, which extracts columns of genes from supplementary tables. Genes are given as human symbols even where the study used another organism, and not in the table's order.

Column: Data_Sheet_1.xlsx-S14-TableS14-SM_clusters_identified_in_Phyllosticta
Caption: (AAs), 10 Carbohydrate Esterases (CEs), 6 Polysaccharide Lyases (PLs), and 1 Carbohydrate-Binding Modules (CBMs) (**Supplementary Tables S1**)  Click here for additional data file
Genes (13): BBS9, C12orf57, C2, C3, C4A, C5, C6, C7, C9, NUCLEOLIN, PLAC8, SUPT20H, TBL1XR1
